Paper: PMC3703860
Source: Rummagene, which extracts columns of genes from supplementary tables. Genes are given as human symbols even where the study used another organism, and not in the table's order.

Column: v1.xml-Table_7-Gene; v1.xml-Table_8-Gene
Genes (12): SLC17A1, NOTCH4, HLA-C, ZNF184, BTN2A2, BTN3A2, BTN2A1, H2BC11, PRSS16, POM121L2, H2AC11, SLC17A3
